Paper: PMC7553742
Gene lists read by software from the paper's tables and supplementary files (Rummagene). Names were converted to human gene symbols, whatever the organism studied; row order is not kept.

Column: KGMI_A_1819156_SM6829.docx-0-Target
Caption: Supplemental Material  Click here for additional data file
Genes (10): IL2 IL4 CCL17 HPRT1 IL13 IL5 IL31 TSLP IL10 IL6
